Paper: PMC12523453
Gene lists read by software from the paper's tables and supplementary files (Rummagene). Names were converted to human gene symbols, whatever the organism studied; row order is not kept.

Column: IRNF_A_2568970_SM1618.docx-3-name
Genes (19): AKT1 ALB CCL2 CCND1 CTNNB1 EGF ESR1 HMOX1 ICAM1 IL10 IL1B IL6 MMP9 PPARG SIRT1 SPP1 STAT3 TGFB1 TNF
